Paper: PMC7709997
Source: Rummagene, which extracts columns of genes from supplementary tables. Genes are given as human symbols even where the study used another organism, and not in the table's order.

Column: ADVS-7-2001914-s003.xlsx-Sheet1-Gene
Caption: Supplemental Table 2  Click here for additional data file
Genes (104): ZNF267, ING2, SF3B4, SLC12A5, SNX6, ZNF160, ZNF780B, ZFP82, ZNRF2, SAP30BP, CLN3, CLDN4, NDUFB9, JMJD1C, HSPD1, KDM6A, IGSF1, HCLS1, HLA-DQB1, GAPDH, MRPL30, DNAJC24, NDUFA6, NDUFB5, NDUFV1, NDUFS3, ZNF420, SMAD6, PSMD4, MRPL35, SLC32A1, ZFY, NDUFAB1, HSPA5, TSPYL2, SMAD9, CCT3, POU4F3, ZFP3, NDUFS2, NDUFS1, HSPA9, NUF2, ZNF280A, AFF3, MRPL3, GRHL1, TEAD2, CALB2, NPTXR, LCN15, DACH2, USF1, MTHFD2, NEUROG2, POLR2D, ING1, ZP3, ZIC2, TARP, KLF10, NACA, PDCD2, PLAGL2, ZNF550, CLDN7, AP3B2, FHL1, SF3A2, ZFX, POU3F3, SP8, CALML6, DNAJC5G, NDUFB1, ETV4, FPGS, ZEB1, ZNF92, ZNF765, PLRG1, KCTD12, ELOB, NDUFA2, NPNT, MNDA, DNAJA3, ZNF497, LRBA, PEF1, CCT5, USH2A, OTOF, TSPAN6, RAB6B, PSMB2, TEAD4, BGLAP, DNAJC5B, RNF5, SYT12, COL26A1, RUNX1T1, HSPA13

Column: ADVS-7-2001914-s002.xlsx-Sheet1-Symbol
Caption: Supplemental Table1  Click here for additional data file
Genes (45): EIF4A3, SLC7A11, PCF11, PSMD7, PSMA1, PSMC1, PSMC6, PSMC3, PSMD1, RETREG3, ARCN1, RRM1, NXF1, ALDOA, PSMC4, PSMD6, PSMC5, COPG1, RRM2, RAN, CHMP2A, CCSER2, CHMP4B, UBC, PSMD3, COPB1, COPZ1, PSMA3, CHEK1, MAPT, COPB2, SLU7, SF3A1, SF3B1, PSMD8, WEE1, POLR2A, RBM8A, SON, SLC38A10, COPA, PSMA4, BCL2L1, PSMD12, PSMD11
